Paper: PMC8879581
Gene lists read by software from the paper's tables and supplementary files (Rummagene). Names were converted to human gene symbols, whatever the organism studied; row order is not kept.

Column: life-12-00245.nxml--Gene_Symbols_Title
Genes (5): DNMT3B, MTRR, MTHFR, MTR, DNMT1
